Paper: PMC8275629
Gene lists read by software from the paper's tables and supplementary files (Rummagene). Names were converted to human gene symbols, whatever the organism studied; row order is not kept.

Column: 41389_2021_339_MOESM6_ESM.xlsx-Genes-Genes_Abbreviation
Caption: A pathway analysis revealed that several of the genes that were upregulated after EPZ-**5**  Supplementary Table 5
Genes (29): AKR1C3 ATF3 BMP2 CCND2 CHAC1 DAPK2 DDIT3 DDIT4 GADD45A GSTP1 IL1A INHBE IRF1 IRS2 JUN NQO1 OSGIN1 PEA15 PIM3 PPP1R15A SERPINE1 SPHK1 SQSTM1 STK40 TNFAIP3 TNFRSF21 TRIB3 UNC5B VEGFA

Column: 41389_2021_339_MOESM7_ESM.xlsx-genes-Unnamed_1
Caption: A pathway analysis revealed that several of the genes that were upregulated after EPZ-5**6**  Supplementary Table 6
Genes (67): ADGRL2 AMIGO2 ARID5B BICC1 C1R CALCOCO1 CD68 CGNL1 CHD3 CKB COL1A2 DBNDD1 DDHD2 DPP4 DPYD EHF EZH2 FAM8A1 GPRC5A HMGA2 HOXB2 HOXB3 HOXB4 HOXB5 HSDL2 IGF2BP2 IPMK ITGB4 KCTD1 KIRREL1 LAMB1 LBH LGR4 LOX LRRC41 MAGT1 MECOM MEIS2 MIER1 MIMS2 NLGN4X NR2F2 NRP2 PDGFC PLOD1 PLS3 PTPRM RAB26 RASSF3 RBPJ RFX7 SCNN1A SDC3 SLC16A10 SMIM14 SPATS2L STARD13 STON2 TFAP2A UACA UCP2 VAV3 ZFP36L2 ZMYM3 ZMYND8 ZNF217 ZNF532

Column: 41389_2021_339_MOESM3_ESM.xlsx-SIGNIFICANT_aUntreated_bTreated-Gene
Caption: genes that were differentially expressed after EPZ-5676 treatment (Fig. 4B, and Supplementary Tables 1, **2**)  Supplementary Table 2
Genes (997): AAMP ABTB2 ACACA ACBD7 ACKR3 ACO2 ACP7 ACSL5 ACTC1 ADAMTS5 ADAMTSL3 ADGRG1 ADGRL1 ADGRL2 ADM AFF1 AGA AGFG2 AIG1 AIMP2 AIRIM AKAP12 AKAP19 AKAP8L AKR1B10 AKR1C1 AKR1C2 AKR1C3 ALKBH1 AMACR AMBP AMIGO2 AMTN ANAPC11 ANK3 ANKLE2 ANKRD10 ANKRD13A ANKRD22 ANXA2R ANXA4 ANXA9 AP1S1 AP5Z1 APH1B APOL1 APOM AREG ARHGAP1 ARHGAP11A ARHGAP29 ARHGDIA ARHGEF25 ARHGEF6 ARID5B ARK2C ARL4D ARMCX6 ARRB1 ARRDC4 ASAH2 ASIC2 ASPSCR1 ASRGL1 ATF3 ATF6B ATP5MG ATP5MJ ATP5MK ATP5PD ATP6V0C ATP8B3 AURKAIP1 AVEN AXL BAG5 BAMBI BBX BCAP31 BCAT1 BCL11A BCL2L15 BCO1 BDH2 BEX2 BHLHE40 BICC1 BLVRA BMI1 BMP2 BMP6 BNC2 BNIP3 BNIP3L BORCS7 BRAT1 BRICD5 BRMS1L BUD31 C11orf96 C12orf75 C18orf32 C19orf33 C1R C2CD4C C9orf152 CA2 CACFD1 CACNB3 CALB1 CALCA CALCOCO1 CAPN12 CAPN5 CASP10 CASTOR2 CAT CAV1 CAV2 CAVIN2 CCBE1 CCDC124 CCDC191 CCDC3 CCDC85A CCDC88A CCN5 CCNA1 CCNB1IP1 CCND1 CCND2 CCNG1 CCNY CD14 CD24 CD2BP2 CD68 CDC27 CDC42EP4 CDK19 CDX2 CEBPA CEBPD CEBPZOS CEMIP2 CENPU CEP170B CEP55 CERK CES1 CFAP251 CFAP97 CFI CGNL1 CHAC1 CHD3 CHLSN CHMP4A CHST2 CISD2 CKB CLCN5 CLDN1 CLDN2 CLIP3 CLK3 CLMN CLMP CMBL CMKLR2 CNIH3 CNN2 COL17A1 COL1A2 COMMD6 CORO6 COX17 COX5B COX6A1 COX6C COX7B COX7B2 CPD CPE CREB3 CRYZ CSNK1E CSRP1 CSTL1 CTNNBL1 CTSC CUTA CX3CL1 CXCL3 CXCL5 CYP1B1 CYP2U1 DAPK2 DBNDD1 DCAF13 DCBLD1 DCDC2 DCXR DDHD2 DDIT3 DDIT4 DDX39A DENND2B DENND4B DENND5A DEPDC1 DEPP1 DGKA DHFR DHRS2 DHRS3 DHX40 DKC1 DLG1 DMPK DNAJB5 DNM2 DOCK3 DOT1L DPP4 DPYD DPYSL2 DPYSL3 DRAP1 DRG1 DUSP4 DYNLT1 ECE1 ECM2 ECSCR EDIL3 EDN1 EDNRA EFHC2 EGR3 EHD4 EHF EIF2A EIF4B ELFN2 ELK3 ELL2 ELOB ELOVL7 EMILIN2 EMP1 EMP2 ENPP5 EOGT EPB41L1 EPB41L2 EPB41L4A ERFE ERI2 ESAM ESRP1 ETV2 EVL EXT1 EZH2 EZR FADS3 FAM117B FAM161B FAM43A FAM47E FAM50A FAM76B FAM8A1 FAU FBLN2 FBN1 FBXL5 FBXO32 FCGBP FIBIN FKBP15 FLRT2 FMNL2 FOXJ1 FOXP1 FSTL3 FTL FUS FZD1 FZD2 FZD8 G0S2 G6PD GABRA3 GABRE GADD45A GADD45GIP1 GALNT10 GAS2L3 GASK1B GBA1 GBP5 GCC1 GCNT1 GCNT2 GCSH GDA GDI1 GDPD5 GFRA1 GJA1 GJD3 GLIS2 GLIS3 GLRX3 GLS GNG12 GNPDA1 GNPTG GOLGA5 GOLGA8A GOLPH3 GPC6 GPR179 GPRC5A GPRIN1 GRAMD2B GRB7 GSTP1 GTPBP4 H1-0 H2AC6 H2AZ1 H3-3B HAGH HERC5 HES1 HES6 HGD HIF1A HIP1R HIVEP2 HKDC1 HLA-B HLA-F HMGA1 HMGA2 HMGN2 HOXA9 HOXB2 HOXB3 HOXB4 HOXB5 HOXB7 HRAS HRH1 HRK HSDL2 HSPA2 HSPA5 HSPB1 ICA1L ID2 ID4 IDH2 IDO1 IFIT3 IFITM1 IFITM10 IGF2BP2 IGFBP1 IGFBP3 IGFBP5 IGFBP7 IGFL1 IL11RA IL18 IL1A IL1B IL1R2 IL1RN IL20RB IL32 INHBE INKA2 INTS2 IPMK IQCK IRF1 IRF3 IRF8 IRS2 ITGA6 ITGB3 ITGB4 ITGB6 ITGB8 ITM2B IVNS1ABP JDP2 JMY JUN KAT2B KBTBD11 KCNK15 KCTD1 KCTD15 KCTD17 KCTD9 KIAA1143 KIRREL1 KLC1 KLF10 KLF16 KLF4 KLHL21 KLRC3 KMT2E KRCC1 KRT16 KRT7 KRT80 L1CAM LAGE3 LAMB1 LAMC2 LARP6 LBH LDHA LEMD2 LENG1 LETM1 LETM2 LGALS3 LGR4 LIF LIMCH1 LIMK2 LIMS1 LIN52 LITAF LMNA LOC728392 LOX LOXL1 LOXL4 LRAT LRIG3 LRRC26 LRRC41 LRRC49 LRRC59 LSM3 LSM4 LTB LTBP2 LTF MAD2L1BP MAFF MAFG MAGI2 MAGT1 MAML2 MANSC1 MAOA MAP1B MAP2 MAP7D2 MAPK11 MAPK8IP2 MATCAP2 MCM2 MCRIP2 MDM2 MDM4 MECOM MED19 MEGF6 MEIS1 MEIS2 MFAP3L MFAP5 MFF MICALL1 MIER1 MIMS2 MKNK2 MLLT10 MMP1 MMP19 MOV10L1 MRPL12 MRPL15 MRPL24 MRPL51 MRPL52 MRPL54 MRPS14 MRPS17 MRPS21 MSC MSR1 MT1E MT1X MT2A MTLN MTMR7 MTSS1 MXRA5 MYEOV MYH6 MYH9 MYL6 MYO1E MYOF MZT1 NAA38 NAGK NANOS3 NAV1 NCAPH2 NCOA4 NCOR2 NDRG1 NDUFA1 NDUFA13 NDUFAF8 NDUFB1 NDUFB10 NDUFB3 NDUFB4 NDUFB8 NDUFC1 NDUFS5 NEGR1 NEIL1 NEU1 NEURL1 NFE2 NFE2L3 NFIA NFIX NHP2 NIBAN2 NICOL1 NKAIN1 NKTR NKX3-1 NLGN4X NLK NME1 NNMT NOAZFP NOTCH1 NOVA2 NPTX2 NQO1 NR1D1 NR2F2 NRP2 NSUN5 NT5DC3 NUDCD3 NUDT18 NUDT6 NUPR1 NXNL2 ODC1 OGA OGFOD1 OLFML3 OLR1 OSBPL9 OSGIN1 OTUD7B P2RX6 P2RY6 P3H2 P4HA1 PABPN1 PADI1 PANX1 PAPLN PARD6A PARD6B PARP8 PCBP2 PCDH11X PCK2 PDCD11 PDE7B PDE8A PDGFC PDGFD PDK3 PDP1 PDZD2 PEA15 PEPD PFDN2 PGGHG PGPEP1 PHACTR4 PHGDH PHPT1 PID1 PIGL PIK3R1 PIM3 PIP4K2C PIP4P1 PLAT PLCB4 PLEC PLEKHG1 PLEKHG2 PLOD1 PLOD2 PLPP3 PLS3 PMEPA1 POFUT1 POLE3 POLI POLR1C POLR2F POLR2I POLR2L POLR3K PORCN PPARG PPIA PPM1E PPP1CB PPP1R12C PPP1R14C PPP1R15A PPP1R1B PPP2R3A PRAME PRDM8 PRKACB PRKAG3 PRMT2IP PROCR PROX1 PRR11 PRR16 PRR5L PRRT4 PSAP PSAT1 PSD4 PSG9 PSMA7 PSMB10 PSMC3IP PSMD4 PSME2 PSORS1C1 PTEN PTGIS PTGS1 PTMS PTPDC1 PTPRD PTPRM PTX3 QPRT QSOX1 QSOX2 R3HDM1 RAB19 RAB26 RAB5IF RAB6B RABEPK RAD51AP1 RANBP1 RANBP9 RARRES1 RARRES2 RASGEF1B RASGEF1C RASGRP1 RASSF3 RASSF6 RBBP8 RBBP9 RBM3 RBM8A RBMS1 RBMS3 RBP1 RBP5 RBPJ RC3H1 RDH10 RETREG2 RFX2 RFX7 RHOF RIMS4 RIN2 RIPK1 RMND5B RND3 RNF220 RNF224 RNF40 ROMO1 RPEL1 RPL17 RPL23A RPL24 RPL26 RPL36 RPL37 RPL38 RPL41 RPLP1 RPLP2 RPP25 RPS12 RPS17 RPS19 RPS21 RPS23 RPS25 RPS28 RPS6KA4 RRP9 RSAD1 RSPRY1 RSRC1 RTF1 RUFY1 RUSC2 S100A6 S100P S1PR2 S1PR3 SAA1 SAC3D1 SACS SAMD11 SAMTOR SASH1 SAT1 SBF1 SCAND1 SCIN SCNN1A SDC3 SDHC SDSL SEC14L2 SECTM1 SELENOH SELENOM SEMA3A SEMA4B SEMA4G SERPINB9 SERPINE1 SERTAD4 SESN2 SF3A1 SF3B6 SFN SH3BGR SH3BGRL SHC2 SHISA4 SHISAL1 SIPA1L2 SIX1 SKP1 SLC16A10 SLC16A7 SLC1A4 SLC22A3 SLC24A3 SLC25A23 SLC25A34 SLC25A4 SLC26A11 SLC30A7 SLC35E2B SLC39A10 SLC39A14 SLC3A1 SLC3A2 SLC66A1 SLC7A2 SLC7A5 SLIRP SLPI SLX9 SMARCB1 SMIM14 SMIM26 SMO SMOC2 SNAPC5 SNED1 SNRPF SNRPG SOCS1 SOCS7 SOX4 SPARC SPATS2L SPHK1 SPOUT1 SPP1 SPRYD3 SPTLC3 SQSTM1 SRFBP1 SRRM3 SRSF11 SRXN1 SSBP2 SSBP3 ST3GAL4 STARD13 STC2 STEAP3 STING1 STK33 STK40 STON2 STS STXBP1 SULF2 SYNPO SYT1 SYT15 SYTL3 TACSTD2 TAF13 TAGLN TAOK3 TAP2 TAS2R20 TBC1D20 TBC1D30 TBCA TBL1XR1 TBR1 TCF7L2 TDRD3 TEDC1 TENT5A TFAP2A TFDP2 TFPI TFRC TGIF2 THSD7A TICAM1 TIFA TIMM10 TIMM17B TIPARP TLN2 TM4SF1 TMA7 TMED7 TMED9 TMEM109 TMEM120A TMEM121 TMEM170A TMEM178A TMEM183A TMEM263 TMEM268 TMEM37 TMEM47 TMEM52B TMEM54 TMEM86A TMSB10 TMSB4X TNFAIP2 TNFAIP3 TNFRSF10B TNFRSF21 TNFSF10 TNIP2 TOLLIP TOMM22 TOP1MT TPRA1 TRABD2A TRAF4 TRAPPC4 TRHDE TRIB3 TRIM41 TRIM47 TRIM56 TRIM68 TRMT1 TRMT112 TRPS1 TSHZ1 TSKU TSLIG1 TSPAN1 TSPAN12 TSPAN5 TTLL5 TUBB2A TUFT1 TWF2 TWIST1 TXN TXNDC16 TXNDC5 TXNRD1 TYW2 UACA UBC UBE2S UBL5 UCK2 UCP2 UGT2A3 ULK1 ULK3 UNC5B UPK3B UPP1 UQCC2 UQCC5 UQCR11 UQCRQ USP19 USP2 USP43 UTP6 VAC14 VASP VAT1 VAV3 VCP VEGFA VIL1 VIM VPS4A WDPCP WDR5 WDR72 WDR73 WNK4 WNT6 WNT7A WSB1 WWTR1 XBP1 YBX2 ZBTB25 ZCCHC7 ZDHHC12 ZDHHC2 ZDHHC20 ZFHX4 ZFP36L2 ZIC2 ZMAT2 ZMYM3 ZMYND19 ZMYND8 ZNF114 ZNF136 ZNF211 ZNF217 ZNF277 ZNF320 ZNF324 ZNF48 ZNF486 ZNF503 ZNF532 ZNF587B ZNF606 ZNF622 ZNF652 ZNF654 ZNF768 ZNF799 ZNFX1 ZSCAN31

Column: 41389_2021_339_MOESM4_ESM.xlsx-aUntreated_bTreated_diffexpr-re-Gene; 41389_2021_339_MOESM5_ESM.xlsx-aUntreated_bTreated_diffexpr-re-Gene
Caption: gene expression. To test that, we treated two ovarian cancer cell lines, IGROV-1 and SK-OV-**3**  Supplementary Table 3
Genes (161): ADGRG1 ADGRL2 AKR1B10 AKR1C2 AKR1C3 AMIGO2 AREG ARID5B ATF3 BHLHE40 BICC1 BMP2 C1R CALCOCO1 CCND2 CD68 CGNL1 CHAC1 CHD3 CKB CLDN1 COL1A2 COX17 CPE DAPK2 DBNDD1 DDHD2 DDIT3 DDIT4 DPP4 DPYD DRAP1 DYNLT1 EHF ENPP5 EZH2 FAM8A1 FTL FZD8 GADD45A GPRC5A GSTP1 H3-3B HES1 HKDC1 HLA-B HLA-F HMGA2 HOXB2 HOXB3 HOXB4 HOXB5 HSDL2 IGF2BP2 IL1A IL32 INHBE IPMK IRF1 IRF8 IRS2 ITGB4 JDP2 JUN KCTD1 KIRREL1 LAMB1 LAMC2 LARP6 LBH LGR4 LIF LOX LRRC41 MAFF MAGT1 MAP1B MECOM MEIS2 MIER1 MIMS2 MRPL52 MT2A NKAIN1 NLGN4X NQO1 NR2F2 NRP2 OSGIN1 PCK2 PDGFC PEA15 PFDN2 PHGDH PID1 PIM3 PLAT PLOD1 PLS3 POLR2F POLR3K PPP1R14C PPP1R15A PSG9 PTGS1 PTPRM RAB26 RAB6B RASGRP1 RASSF3 RBP1 RBPJ RFX7 RND3 RRP9 S1PR3 SAA1 SCNN1A SDC3 SERPINE1 SIPA1L2 SLC16A10 SLC1A4 SLC3A2 SLC7A5 SLPI SMIM14 SPATS2L SPHK1 SQSTM1 SRXN1 STARD13 STC2 STK40 STON2 SYT1 SYTL3 TFAP2A TIMM17B TMEM54 TMSB10 TMSB4X TNFAIP3 TNFRSF21 TRIB3 TSPAN12 TUBB2A TWF2 TXNRD1 UACA UBL5 UCP2 UNC5B VAV3 VEGFA WNT6 ZFP36L2 ZMYM3 ZMYND8 ZNF217 ZNF532

Column: 41389_2021_339_MOESM2_ESM.xlsx-SIGNIFICANT_aUntreated_bTreated-Gene
Caption: We next performed experiments to determine the mechanism by which DOT**1**  Supplementary Table 1
Genes (2054): AADAT ABAT ABCA1 ABCA12 ABCA2 ABCA4 ABCA7 ABCC4 ABCC8 ABCG2 ABL1 ABL2 ABLIM3 ACACA ACADM ACADSB ACAP3 ACE ACOT11 ACSF2 ACSL5 ACSM3 ACSS1 ACTB ACTL10 ACTMAP ACTN4 ACVR1 ACVR1B ACYP1 ADAM11 ADAM19 ADAMTS1 ADAMTS15 ADAMTS16 ADAMTS2 ADAMTS4 ADAMTS8 ADAMTSL3 ADAMTSL4 ADAP2 ADCY7 ADD3 ADGRF1 ADGRF3 ADGRF4 ADGRG1 ADGRL2 ADI1 ADIPOR1 ADNP2 ADORA1 ADPRH ADSS2 AFAP1L1 AGL AGRN AGTPBP1 AHNAK2 AHR AICDA AJM1 AK5 AKAP13 AKAP5 AKR1B1 AKR1B10 AKR1C2 AKR1C3 ALDH1A1 ALDH1A2 ALDH1A3 ALK ALKBH8 ALPL AMDHD2 AMFR AMIGO2 AMMECR1 AMN AMN1 AMOTL2 ANAPC16 ANAPC4 ANG ANGPTL2 ANK1 ANK2 ANKDD1A ANKDD1B ANKFY1 ANKRD1 ANKRD28 ANKRD34A ANKRD34B ANO1 ANP32E ANTXR1 ANXA1 ANXA11 ANXA13 ANXA3 ANXA4 AOPEP AP2A2 AP3B1 AP5M1 APAF1 APLP2 APOBEC3G APOC1 APOE APOL1 AQP1 AQR ARAP1 AREG ARHGAP18 ARHGAP22 ARHGAP31 ARHGAP33 ARHGAP35 ARHGAP4 ARHGDIB ARHGEF10L ARHGEF18 ARHGEF28 ARHGEF4 ARHGEF40 ARID2 ARID3A ARID5B ARL4C ARPC1B ARRDC4 ARSB ARSI ARSJ ARX AS3MT ASNS ASPM ASPNAT ASRGL1 ASTN1 ATAD5 ATF3 ATF4 ATF7IP ATG101 ATG2A ATL2 ATL3 ATN1 ATOSA ATP10D ATP11C ATP13A1 ATP2B1 ATP2B4 ATP2C1 ATP5IF1 ATP6V1B1 ATP6V1C1 ATP8A1 ATP8B1 ATP9A ATRX AVPR1A AXIN2 B3GALT1 B3GNT2 B3GNT7 B4GALT3 B4GALT4 BAHCC1 BAIAP2 BAIAP3 BANF1 BANK1 BARX1 BAZ1B BAZ2A BBOF1 BCAR3 BCAS1 BCKDK BCL2L1 BCL2L11 BCL2L15 BCL3 BCL9 BCOR BCR BDNF BHLHE40 BICC1 BICD1 BICDL1 BID BIRC2 BIRC3 BLACAT1 BLTP1 BMAL2 BMP2 BMP7 BMPR1B BMPR2 BRCC3 BRIP1 BRWD3 BSG BSPRY BTAF1 BTBD3 BTG1 BTG2 C12orf75 C18orf63 C1QL1 C1QL4 C1R C1orf115 C1orf210 C20orf96 C2orf72 C3orf52 C6orf132 C7 CA13 CA5B CAB39 CABLES1 CACHD1 CACNA1D CACNA1E CACNA1H CACNA2D3 CAD CADPS2 CALB1 CALCOCO1 CALCRL CALD1 CALHM3 CALHM6 CAMK2B CAMK2D CAMK2N2 CAMSAP1 CANX CAPN13 CAPNS1 CARM1 CARMIL1 CARS1 CASKIN2 CASP10 CASP4 CASTOR1 CAV1 CAV2 CAVIN1 CBL CBX5 CCBE1 CCDC126 CCDC134 CCDC14 CCDC141 CCDC198 CCDC59 CCDC6 CCDC80 CCDC86 CCDC88B CCL20 CCM2L CCN1 CCN2 CCNA1 CCND2 CCND3 CCNT2 CCZ1 CD109 CD24 CD40 CD44 CD55 CD68 CD69 CD83 CD8A CDC42BPG CDC42EP1 CDC42EP2 CDC42EP3 CDCP1 CDH16 CDH23 CDH3 CDK12 CDK13 CDK15 CDKN1B CDKN2AIP CDKN2B CDS2 CDT1 CEACAM1 CEBPD CEBPG CELA3B CELSR2 CENPA CEP152 CEP295 CEP44 CEP78 CEP85L CERS1 CFAP44 CFDP1 CGNL1 CHAC1 CHAT CHD3 CHD7 CHD9 CHEK1 CHIC2 CHM CHMP4C CHN2 CHST3 CIC CILP CITED1 CKB CKMT1A CKMT1B CLCF1 CLCN4 CLCN5 CLCN7 CLDN1 CLGN CLOCK CLSTN1 CLTC CLTRN CLYBL CMAS CNGA1 CNGB1 CNKSR2 CNN1 CNN3 CNOT1 COBLL1 COIL COL12A1 COL13A1 COL1A1 COL1A2 COL25A1 COL27A1 COL7A1 COL9A2 COLEC12 COLGALT1 COLGALT2 COMMD8 COMTD1 COPA COPRS COPS9 COQ2 COQ3 COTL1 COX17 COX20 COX7A2 COX7C CP CPE CPLANE1 CPM CPNE7 CPNE8 CPVL CRABP2 CRACDL CRACR2B CRB2 CREB5 CRYBG2 CRYM CSF1 CSF2RA CSNK1G1 CST6 CTC1 CTDSP2 CTDSPL CTNS CTPS1 CTSK CTSS CTTNBP2 CUL7 CUL9 CUX1 CX3CL1 CXCL1 CXCL16 CXCL2 CXCL3 CXCL5 CXCL8 CXXC5 CYB5A CYB5R2 CYCS CYFIP1 CYFIP2 CYP1A1 CYP26A1 CYP26B1 CYP2J2 CYP2S1 CYP3A5 CYP4X1 CYP8B1 CYREN CYRIA CYTH1 DAAM2 DACH1 DAPK1 DAPK2 DBNDD1 DBP DBT DCAF5 DCHS1 DCLK1 DCLK2 DCLRE1B DDB2 DDHD1 DDHD2 DDIT3 DDIT4 DDOST DDX10 DDX18 DDX60 DDX60L DECR1 DEFB1 DEGS1 DENND1C DENND2D DENND3 DENND5B DERL3 DGAT2 DGKH DHTKD1 DIP2A DIP2B DIPK2A DISP1 DKK1 DLC1 DLGAP1 DLL3 DLX2 DLX3 DLX5 DLX6 DMXL2 DNAJC13 DNAJC22 DNER DNHD1 DNM1 DNMT3B DOC2B DPH2 DPP4 DPPA2 DPYD DQX1 DRAM1 DRAP1 DRC10 DSC2 DSC3 DSE DSG2 DTL DTNB DUSP1 DUSP28 DUSP3 DUSP5 DUSP6 DYNC2H1 DYNC2I2 DYNLRB1 DYNLT1 DYNLT3 DYRK1B DZIP1L E2F2 EBNA1BP2 ECEL1 EDN1 EEF1A2 EEF2 EEF2K EFEMP1 EFHD1 EFNA1 EFNA5 EFR3A EGLN3 EGR1 EGR3 EHD1 EHF EIF1 EIF2S2 EIF4E3 EIF4EBP1 EIF5B ELMO3 ELOVL1 ELOVL2 ELOVL4 EME2 EMID1 EMILIN2 EML3 EML4 EMP1 EMP2 ENAH ENC1 ENDOD1 ENOX1 ENPP1 ENPP5 ENTREP1 EOLA2 EP300 EPB41L5 EPHA1 EPHA3 EPHB4 EPHX4 EPM2AIP1 EPS8 EPS8L2 EPS8L3 EPSTI1 ERBB4 ERC1 ERF ERRFI1 ESCO1 ESF1 ESPL1 ESYT1 ETNK1 ETS1 ETV4 EVC EVI5 EXOSC5 EXTL3 EYA3 EZH2 F11R F2RL2 F3 FA2H FAAH FABP6 FAM107A FAM107B FAM110C FAM131A FAM131C FAM174B FAM199X FAM20C FAM229A FAM24B FAM43B FAM89A FAM8A1 FANCG FARP1 FARP2 FAS FASN FBLN1 FBN1 FBN2 FBXL18 FBXL6 FBXO34 FBXO8 FCGBP FCHO1 FDFT1 FDXR FEZ1 FGD4 FGFBP1 FGFR3 FHL1 FIBCD1 FILIP1 FKBP10 FLNB FLNC FN1 FN3K FNBP1 FNIP2 FOLR3 FOS FOSL2 FOXA2 FOXC1 FOXF2 FOXN2 FOXRED2 FREM2 FRMD4A FRMD4B FRMD5 FRS2 FRYL FSTL4 FTH1 FTL FUBP1 FUT4 FUZ FYB1 FYN FZD3 FZD7 FZD8 FZR1 G3BP1 GAB2 GABARAPL1 GABARAPL2 GABBR2 GAD1 GADD45A GALK2 GALM GALNT12 GALNT14 GALNT16 GALNT6 GATA2 GBA1 GBE1 GBP1 GBP2 GBP3 GCLC GCLM GCN1 GCNT3 GCNT4 GDF15 GEM GEN1 GFM2 GFPT1 GGA2 GGCX GGT1 GJA1 GJA3 GJB2 GJB3 GJB4 GJC1 GLB1L GLCCI1 GLDC GLG1 GLI2 GLIPR2 GLIS2 GLRX GMDS GMIP GNAI1 GNAI2 GNAL GNAT3 GNG11 GNG4 GNPDA1 GNPNAT1 GNS GOLGB1 GOLIM4 GOPC GOT1 GPAT3 GPC4 GPCPD1 GPER1 GPM6B GPNMB GPR137B GPR176 GPR37 GPRC5A GPRC5B GPRIN2 GPT2 GPX2 GRAMD2A GRAMD2B GRB14 GRIN1 GRIN2A GRIP1 GRPR GSDME GSE1 GSTM3 GSTM4 GSTP1 GTF2A2 GUCA1C GULP1 GXYLT1 H3-3B H3C1 H3C10 H4C16 HABP4 HAPLN3 HAS3 HDAC6 HDAC9 HDLBP HEATR5A HECTD1 HECTD3 HECW2 HEG1 HELLS HERC2 HERC6 HES1 HEXB HGD HIC2 HIGD1A HIP1R HIPK1 HIPK3 HKDC1 HLA-B HLA-DMB HLA-DPA1 HLA-DPB1 HLA-F HM13 HMGA2 HMGCR HMGN4 HMGN5 HMOX1 HNRNPF HNRNPLL HOOK1 HOXB2 HOXB3 HOXB4 HOXB5 HOXB6 HOXB8 HOXB9 HOXD1 HPCAL4 HPD HPGD HPSE HR HS2ST1 HS3ST3A1 HS6ST2 HSD11B2 HSDL2 HSH2D HSPA12A HSPA2 HSPB8 HTRA1 HYI ICA1L ICAM1 ICE1 ID1 ID2 ID3 ID4 IER2 IER3 IFI27L2 IFI30 IFI6 IFIT1 IFITM1 IFITM3 IFNGR1 IFNGR2 IFT57 IFT80 IGDCC3 IGF2BP2 IGF2BP3 IGF2R IGFBP6 IGFBP7 IGFBPL1 IGFN1 IL15 IL17RC IL1A IL1RAP IL23A IL27RA IL2RG IL32 IL33 IL4I1 IL4R IL6 IL6R ILDR2 IMPG1 INA INF2 INHBE INMT INO80C INO80D INPP1 INPP4B INSIG1 INTS3 IPCEF1 IPMK IPO5 IRAK2 IRAK3 IRF1 IRF8 IRS2 IRX5 IRX6 ITGAX ITGB3 ITGB4 ITGB8 ITM2C ITPR1 ITPR3 ITSN1 IVNS1ABP JADE1 JADE2 JAG2 JCAD JDP2 JMJD1C JPH3 JUN JUNB JUP KAZALD1 KBTBD11 KCNJ16 KCNJ5 KCNK1 KCNK15 KCNK3 KCNQ1 KCNQ3 KCNS3 KCTD1 KDM2A KDM2B KDM4C KDM5B KDM6B KIAA0040 KIAA0319 KIAA1671 KIAA1958 KIF12 KIF13B KIF18A KIF3A KIFC1 KIFC2 KIFC3 KIRREL1 KIT KITLG KLB KLC2 KLC3 KLF12 KLF13 KLF9 KLHDC7A KLHL13 KLHL14 KLHL15 KLHL2 KLHL30 KLHL5 KLRG2 KMT2C KNTC1 KRAS KRT15 KRT18 KRT24 KRT8 KRT86 KSR1 L3MBTL3 LACTB2 LAMA5 LAMB1 LAMB2 LAMB3 LAMC2 LAPTM4B LARP6 LARP7 LASP1NB LBH LBR LCK LCN2 LCOR LCP1 LDAF1 LDHA LDHD LEMD1 LGALS1 LGALS3 LGI2 LGR4 LHFPL6 LHX1 LIAS LIF LIFR LIMA1 LIN28A LIPH LLGL2 LMCD1 LMNA LMNTD2 LMO3 LMOD1 LNX2 LONRF1 LONRF2 LONRF3 LOX LPAR3 LPCAT3 LPGAT1 LPIN1 LPIN2 LPIN3 LRATD1 LRBA LRCH1 LRG1 LRP1 LRP4 LRP5 LRPPRC LRRC40 LRRC41 LRRC75A LRRC8C LRRCC1 LRRK2 LRRN2 LSS LTBP1 LTV1 LUZP1 LYAR LYPD6B LYSMD2 LZTS1 LZTS2 MAFF MAGOH MAGT1 MAK MAL MALT1 MAMDC2 MAMDC4 MAML2 MAML3 MAN1A2 MAN1B1 MAN2A1 MAN2A2 MANEAL MAOB MAP1B MAP2K6 MAP3K12 MAP7D3 MAPK15 MAPKBP1 MAPT MARCKS MATK MATN3 MATR3 MBD5 MBNL1 MCAM MCF2L MCL1 MCM4 MCM6 MCOLN2 MCOLN3 MCU MDFI MDFIC ME3 MECOM MED23 MED8 MEF2A MEGF6 MEGF8 MEGF9 MEIS2 MEIS3 MET METRNL METTL15 METTL5 MFAP2 MFAP3L MFAP5 MFGE8 MFHAS1 MFSD1 MFSD6 MGLL MIB1 MICAL2 MID1 MIER1 MIER3 MIMS2 MINDY1 MIS18BP1 MITF MKLN1 MLEC MLF1 MLXIP MMP1 MMP14 MMP2 MMP20 MMP24 MMP7 MMRN2 MMS19 MMUT MNAT1 MNMIP1 MON2 MOV10 MOXD1 MPC1 MPC2 MPHOSPH9 MPZL2 MRAP2 MREG MROH2B MROH6 MROH8 MRPL17 MRPL48 MRPL52 MSH4 MT2A MTHFD2 MTHFR MTM1 MTMR12 MTSS2 MUC15 MUC3A MUSTN1 MXRA5 MYADM MYB MYBL2 MYCBP2 MYCN MYH10 MYL12B MYL3 MYLK MYO18B MYO19 N4BP2 N4BP3 NAA16 NAA30 NAA40 NACC2 NADK2 NALF2 NAP1L2 NAP1L3 NBEAL2 NBN NBPF1 NCOA3 NCOR1 NCOR2 NCS1 NDNF NDUFA2 NDUFB6 NECAP1 NECTIN1 NEDD4 NEDD4L NEDD9 NEK7 NELL2 NEURL1 NEURL2 NEURL3 NFE2L2 NFIC NFKB2 NFKBIA NFKBIE NFKBIZ NFRKB NGFR NHLRC3 NHS NHSL3 NICN1 NID1 NISCH NIT2 NKAIN1 NLGN1 NLGN4X NMI NMT2 NMU NNT NOG NONO NOP16 NOSTRIN NOTCH1 NOTCH3 NOTUM NPAS2 NPFFR2 NPL NPNT NPR1 NQO1 NR2F1 NR2F2 NR3C1 NR5A2 NRARP NRBP2 NRCAM NRIP1 NRIP3 NRP1 NRP2 NRROS NRXN2 NT5DC2 NTN4 NTS NUMA1 NUP210 NYNRIN OAS3 OCIAD2 OCLN ODAD2 ODC1 OGT OLFM2 OLFML2A OPHN1 OPLAH OPRK1 ORC1 OSBPL10 OSBPL11 OSBPL6 OSGIN1 OSGIN2 OTUD7B OTULINL OVOL2 P2RX2 P3H1 P3H2 PABPC4 PACS1 PACS2 PADI1 PADI2 PAICS PALM PALM2AKAP2 PALM3 PAPPA PAQR5 PAQR8 PARD3B PARM1 PATJ PAX8 PBDC1 PBX3 PBXIP1 PC PCDH10 PCDH20 PCDHB16 PCF11 PCGF5 PCK2 PCM1 PCNT PCOLCE2 PCYOX1 PDE5A PDE6A PDE9A PDGFC PDGFRL PDIA2 PDLIM5 PDS5A PDZD2 PDZD8 PDZK1IP1 PEA15 PEG10 PERP PFAS PFDN2 PFDN4 PFKFB3 PGAP1 PGBD5 PGC PGCKA1 PGM1 PGM5 PHACTR2 PHC3 PHEX PHF13 PHF21A PHF21B PHGDH PHLDA1 PHLDA2 PHTF2 PI3 PI4KA PIAS4 PID1 PIDD1 PIEZO1 PIGR PIK3AP1 PIK3R2 PIK3R3 PIM1 PIM3 PINX1 PIP5KL1 PIR PIWIL4 PKD1 PKHD1 PLA2G4A PLA2G7 PLAAT4 PLAT PLAU PLCB2 PLCB3 PLCB4 PLCD3 PLCE1 PLCG1 PLCH1 PLCL1 PLCXD1 PLD1 PLEKHA7 PLEKHH3 PLK2 PLOD1 PLS3 PLXNA3 PLXNA4 PLXNB1 PLXNB2 PLXND1 PM20D2 PMAIP1 PMS2 PNMA3 PNO1 PNP PNPLA3 PODXL POLD1 POLD4 POLE POLE4 POLG2 POLR2F POLR3K POSTN POU2F3 POU3F3 POU4F1 POU5F1 POU6F1 PPAT PPEF1 PPIP5K2 PPL PPP1R13B PPP1R14C PPP1R15A PPP1R16B PPP1R9A PPP2R5B PRAG1 PRDM10 PRDM6 PREPL PRICKLE2 PRIM2 PRKAA1 PRKAB2 PRKAG2 PRKCA PRKCH PRKCI PRKDC PRMT7 PRMT9 PROCR PROM1 PROS1 PROSER1 PRP4K PRPF39 PRPH PRR15 PRR5L PRRC2B PRRT3 PRSS23 PRSS53 PSEN2 PSG4 PSG5 PSG9 PSMA5 PSMB9 PSMD5 PSPH PTAFR PTGR1 PTGS1 PTH1R PTK7 PTMA PTPN13 PTPN14 PTPRB PTPRJ PTPRK PTPRM PTPRS PTS PTTG1IP PUM1 PURA PVR PYGL QKI RAB11FIP2 RAB15 RAB17 RAB26 RAB30 RAB31 RAB6B RAB7B RAC2 RAF1 RAI1 RALY RAP2A RAPGEF1 RAPGEF3 RAPH1 RASD1 RASGRP1 RASSF3 RASSF5 RBL1 RBM12B RBM19 RBM47 RBP1 RBPJ RCAN2 RCAN3 RCOR1 RCOR2 RCOR3 RECQL4 RECQL5 REEP3 RELB RET RETREG1 REV3L RFC1 RFK RFX3 RFX7 RGS20 RHBDD1 RHBDL1 RHOB RHOBTB3 RHOD RHOU RIBC1 RIC8B RIMKLB RIMS4 RIN2 RIPK2 RIPK4 RLIG1 RLIM RNASEH2B RND3 RNF141 RNF169 RNF38 ROR1 RPF2 RPL22L1 RPUSD3 RRAGD RRM2B RRP12 RRP9 RTKN2 RTL5 RUNX2 RUNX3 RYR1 RYR3 S100A11 S100A14 S100G S1PR3 SAA1 SAA2 SALL1 SAMD5 SAMD8 SAMD9 SAPCD2 SBDS SCAF11 SCARA3 SCD5 SCEL SCGB1D2 SCGB2A1 SCIN SCN1B SCN2A SCN7A SCN9A SCNN1A SCOC SDC2 SDC3 SDHA SDK2 SEC14L1 SEC14L2 SEC31A SEL1L3 SEMA3B SEMA3D SEMA3F SEMA6A SEMA6B SERINC1 SERPINA3 SERPINA5 SERPINB1 SERPINB9 SERPINE1 SERPINE2 SESN1 SESN2 SESN3 SESTD1 SETD1B SETD2 SETD5 SETD7 SFRP1 SGK2 SGMS1 SGPP2 SGSM2 SH3BGRL2 SH3BGRL3 SH3GL3 SH3GLB2 SH3KBP1 SH3RF3 SH3TC2 SHANK2 SHFL SHISA2 SHISA3 SHISAL2B SHPRH SHROOM3 SHROOM4 SIDT2 SIPA1L2 SIPA1L3 SIRT1 SKIC2 SKIL SKP2 SLC13A4 SLC15A1 SLC16A10 SLC16A3 SLC16A5 SLC16A9 SLC17A5 SLC17A7 SLC18A3 SLC18B1 SLC19A3 SLC1A4 SLC20A2 SLC22A23 SLC25A10 SLC25A13 SLC25A29 SLC25A30 SLC25A36 SLC25A37 SLC27A1 SLC27A2 SLC27A3 SLC2A1 SLC2A12 SLC2A3 SLC2A5 SLC34A2 SLC35A3 SLC35F3 SLC35F5 SLC37A1 SLC38A1 SLC38A10 SLC39A3 SLC39A4 SLC39A8 SLC3A2 SLC40A1 SLC43A1 SLC43A2 SLC44A2 SLC4A11 SLC4A2 SLC4A7 SLC52A3 SLC60A2 SLC6A17 SLC7A5 SLC7A7 SLC7A8 SLC8A1 SLC9A2 SLC9A4 SLCO1A2 SLCO1B3 SLCO2A1 SLCO2B1 SLPI SLX4IP SMAD6 SMC4 SMC5 SMCHD1 SMG1 SMG6 SMG7 SMIM14 SMIM29 SMS SMURF1 SNAP25 SNCB SNTB1 SNX7 SOCS3 SOD2 SORBS1 SORBS3 SORCS2 SOSTDC1 SOWAHA SOX12 SOX13 SOX15 SOX3 SOX6 SPAG1 SPARC SPATA20 SPATA25 SPATS2L SPHK1 SPIRE1 SPMIP5 SPNS2 SPON1 SPP1 SPR SPRN SPRY2 SPRY4 SPTAN1 SPTB SPTBN1 SPTBN2 SPTBN5 SPTLC2 SPTSSA SQSTM1 SREBF1 SRGAP1 SRRM3 SRXN1 SSH3 ST3GAL6 ST6GAL1 ST6GAL2 ST6GALNAC1 ST6GALNAC2 STAG2 STAMBPL1 STARD13 STAT4 STAT5A STC1 STC2 STEAP1 STEAP2 STK11 STK17B STK32C STK36 STK39 STK40 STMN3 STON2 STUM STX11 STX3 STX4 STX7 STXBP4 SULT1C2 SUSD3 SUSD4 SYBU SYNE1 SYNGAP1 SYNM SYT1 SYTL1 SYTL2 SYTL3 TAF1C TAF4B TAF9B TAOK1 TAOK2 TAP1 TBC1D12 TBC1D4 TBCD TBXAS1 TC2N TCF12 TCF19 TCF7L1 TCHH TCIM TCIRG1 TCL1B TCN2 TCP11L1 TCP11L2 TENM3 TENT4B TENT5A TENT5B TET1 TET2 TET3 TEX19 TFAP2A TFE3 TFPI2 TGFB1 TGFBR2 TGIF1 TGM3 THSD4 THSD7A TICAM2 TICRR TIMM17B TKT TKTL1 TLE3 TLN2 TLR2 TLR5 TLR6 TM7SF3 TMCC3 TMEM108 TMEM131 TMEM131L TMEM144 TMEM150C TMEM158 TMEM192 TMEM260 TMEM265 TMEM43 TMEM44 TMEM45A TMEM45B TMEM54 TMEM59L TMEM61 TMEM63A TMEM74B TMEM87B TMEM94 TMEM97 TMOD1 TMOD2 TMSB10 TMSB15A TMSB4X TMT1B TMTC4 TMX4 TNF TNFAIP1 TNFAIP3 TNFAIP6 TNFRSF10C TNFRSF12A TNFRSF21 TNFRSF8 TNFRSF9 TNFSF9 TNIP1 TNIP3 TNNC1 TNNT2 TNPO3 TNRC18 TNS3 TOB1 TOB2 TOGARAM1 TONSL TOP2B TOX3 TP53BP2 TP53INP1 TP63 TPBGL TPCN2 TPD52L1 TPM1 TPP1 TRAFD1 TRIB2 TRIB3 TRIM16 TRIM26 TRIM29 TRIM33 TRIM45 TRIM55 TRIM6 TRIM7 TRIP6 TRNP1 TRPM7 TSC2 TSC22D3 TSG101 TSPAN12 TSPAN15 TSPAN18 TSPAN4 TSPAN5 TSPYL2 TTC3 TTC32 TTC9 TTN TTYH1 TTYH3 TUBA1A TUBA1C TUBAL3 TUBB2A TUBB2B TUBGCP6 TUG1 TUNAR TWF2 TXK TXNDC12 TXNRD1 UACA UAP1L1 UBA1 UBALD2 UBASH3B UBE2E3 UBE4B UBL5 UBP1 UBR2 UBR5 UCN UCP2 UGDH UGT8 ULBP1 UNC5B UNC5C UNC93A UQCC6 USB1 USP11 USP14 USP24 USP34 USP37 UST UVSSA VANGL2 VASH1 VAV1 VAV3 VAX2 VCAN VDR VEGFA VGLL4 VLDLR VNN1 VPS13C VPS25 VPS37B VPS41 VPS8 VTCN1 VWA1 VWA5B2 VWA7 VWCE WAPL WASF1 WBP4 WDFY1 WDFY3 WDR19 WDR27 WDR45 WDR47 WDR81 WDR90 WEE1 WIPF1 WIPF3 WIPI1 WLS WNK1 WNK2 WNT11 WNT3 WNT4 WNT5A WNT6 WNT7B WSB2 XRCC3 XTBD1 YPEL2 YRDC YTHDF3 ZBED2 ZBTB10 ZBTB2 ZBTB33 ZC3H12A ZC3H7A ZC3HAV1 ZCCHC12 ZCCHC14 ZDHHC2 ZDHHC21 ZFHX3 ZFP36L2 ZFP37 ZFP82 ZFYVE26 ZGRF1 ZHX1 ZHX3 ZMAT3 ZMIZ1 ZMYM2 ZMYM3 ZMYND10 ZMYND8 ZNF106 ZNF148 ZNF217 ZNF250 ZNF292 ZNF326 ZNF383 ZNF391 ZNF395 ZNF417 ZNF432 ZNF436 ZNF451 ZNF462 ZNF526 ZNF532 ZNF573 ZNF586 ZNF589 ZNF594 ZNF618 ZNF678 ZNF703 ZNF704 ZNF708 ZNF711 ZNF714 ZNF718 ZNF736 ZNF764 ZNF765 ZNF778 ZNF780A ZNF780B ZNF85 ZNF853 ZNG1B ZRSR2 ZSWIM5
